Source: Rummagene, which extracts columns of genes from supplementary tables. Genes are given as human symbols even where the study used another organism, and not in the table's order.

Genes (66): C6, SERPIND1, SERPING1, LAMB1, MID1, C9, PTPN1, COL1A2, A1BG, KRT2, APEH, APOC3, C3, C8G, DEFA1, THBS1, SAA2-SAA4, CLEC3B, APCS, HP, IGLL5, SPTA1, VWF, MPO, NID1, F12, COL5A2, CYBB, FTL, DNPH1, ALB, LAP3, EMILIN1, PROS1, C8A, FKBP15, ZC3HAV1, EIF5A, LACTB, ARHGAP4, GRN, CFHR2, CFHR1, COL1A1, PRDX4, SPP1, SSR4, DPT, KNG1, LMNB1, C7, C5, TF, CCL18, HLA-DQB1, PTPRF, TBXAS1, CD5L, F2, C8B, LETM1, TPM3, FMNL1, SDCBP, RAB27A, LAMA4
Column: 40364_2025_846_MOESM1_ESM.docx-2-Cluster_1_1; 40364_2025_846_MOESM1_ESM.docx-2-Cluster_1_2

Genes (24): SAMHD1, PCOLCE, MOXD1, RIPOR1, WDR59, APOA2, LFNG, DERA, OLFML3, VTI1B, PCK2, TMED9, APMAP, NIBAN2, PTGFRN, CFHR5, IL34, ATP6V1D, GAS6, RUFY1, MXRA5, ATP13A1, VWA1, SYNE3
Column: 40364_2025_846_MOESM1_ESM.docx-2-Cluster_1_4

Genes (66): KLKB1, APOB, APOA4, CHL1, APOE, SCAMP2, ITGAX, APOL1, STOM, C1R, TNFSF12, CAMP, ITGAM, JCHAIN, PC, GC, TNC, HLA-B, SSC5D, C1S, SERPINA10, PLOD3, ANPEP, LCP1, VTN, A2M, AGT, C4BPA, ITIH2, CLU, PKM, LRCH4, CLIC1, RAC2, PLG, HMOX1, CFH, RBP4, FGA, APRT, FGB, PROC, QSOX1, PPP1R18, SNX2, ITGA4, GAA, NCEH1, APOA1, ATP6V1B2, FBP1, CPN1, POSTN, TPP1, HEXB, ALYREF, HLA-DRA, TTR, ITGB2, MGAT1, ATP6V1G1, SERPINE2, TYMP, APOM, GSR, ACO1
Column: 40364_2025_846_MOESM1_ESM.docx-2-Cluster_2_1

Genes (64): METRNL, STXBP2, HSD17B4, GCA, GPLD1, PGD, IQGAP2, CAPG, COTL1, SULF1, OAF, TMEM160, IKBIP, MMRN2, ITIH3, CRTAC1, ABHD12, LSP1, CASP1, PGLYRP2, RPS19, ARPC4, STAB1, RAB14, CXCL12, SPP2, CORO1A, LGALS3BP, SERPINF1, PLOD1, ERP44, LPCAT1, PNPLA6, CXCL16, ADAMTSL4, SMARCD3, DDX47, TIMP3, SEL1L, P3H3, GASK1B, GAL3ST4, CTSZ, GSTO1, EVA1B, PLTP, PSMB9, MMP12, IGFALS, HMGN3, CPQ, FCGBP, PLD3, LYZ, PON1, DCXR, EMILIN2, MBLAC2, GNG10, PA2G4, DNAJC3, SIRPA, CTHRC1, ERP29
Column: 40364_2025_846_MOESM1_ESM.docx-2-Cluster_2_3

Genes (72): SRGAP2, ITIH1, MFGE8, PLAT, TAP1, HTRA1, FN1, ADD2, GLIPR1L2, NT5E, GIMAP1-GIMAP5, MSR1, MICALL2, PRSS23, MMP23B, TIMP2, CFP, SDF2, TMUB1, C1QB, BST2, MFAP2, PRELP, GMPPA, CCN1, C1QC, MMP7, NEO1, KRT8, SLPI, PRPH, COL5A1, TPI1, PRCP, PTPRS, COL4A1, PGLS, KRT1, KRT18, CD163, BGN, COL21A1, ITGAL, HMGN1, APOL3, CLCC1, LTBP2, HLA-DPB1, AHSG, RPS19, DTD1, RFTN2, TMED2, MXRA8, COL4A2, MGP, THBD, CCN2, ICAM1, TNFRSF11B, AGAP3, ADAMTSL2, FOLR2, MGLL, CDH1, ECM2, CRLF1, HLA-B, EDIL3, HLA-E, RNF214, KRT10
Column: 40364_2025_846_MOESM1_ESM.docx-2-Cluster_3_1

Genes (12): ADD3, SIGLEC1, CTSF, IFT27, PCOLCE2, KLC4, DNAJB11, RABEP2, PHPT1, CLEC11A, MAT2B, PDF
Column: 40364_2025_846_MOESM1_ESM.docx-2-Cluster_3_3

Genes (72): COMP, REEP5, VAPA, DNAJB4, KIAA1671, GIT1, RPL10A, ELP4, FMR1, MYL9, EFHD1, PSMD14, H1-0, WTIP, CTNNBL1, CCDC88B, UNC45A, MAP4, YAP1, TUBA1C, CNN1, VCAN, MYH10, TPM1, EIF3CL, MYOZ1, PDLIM7, HAPLN1, ACTA2, TGFB1I1, CALD1, MYH11, CSRP3, PPM1G, PPP1R12A, OSTM1, MFAP4, CAVIN1, ACTA1, TPM2, MGST3, GULP1, ACAN, HARS1, TRPM1, TAGLN2, GPD1, PTK2, MAP1B, ACTBL2, S100A4, NUCLEOLIN, TAX1BP3, CRIP1, FRZB, LMOD1, ANP32E, NEXN, SOST, SORBS2, MYOC, MXRA7, PACSIN2, C11orf96, ANO1, CNN3, CSRP2, PALLD, RPL14, ZNF189, PGM5, TES
Column: 40364_2025_846_MOESM1_ESM.docx-2-Cluster_4_1

Genes (50): C9, C7, PROC, SERPIND1, THBS1, CFHR2, C1S, C1QC, ITGAM, CFHR1, CFH, ITGB2, FGB, CFP, ICAM1, PLAT, FGA, CLU, PROS1, CPN1, LAMB1, APCS, C5, CFHR5, C3, C8B, C4BPA, KNG1, C8G, ALB, VTN, THBD, F12, C1QB, C1R, GAS6, ITGAX, F2, A2M, PLG, KLKB1, C6, VWF, APOA1, SPP1, MFGE8, SERPING1, RPS19, SERPINE2, C8A
Column: 40364_2025_846_MOESM1_ESM.docx-3-Gene

Genes (84): ITIH1, CCN2, ITIH2, CTSZ, CLEC3B, F2, CLEC11A, MFAP4, PLAT, PCOLCE2, LAMB1, MFAP2, HTRA1, VCAN, EMILIN1, DPT, FGB, MGP, TIMP2, BGN, GAS6, MMP12, SPP1, CTHRC1, SERPINE2, TNFSF12, KNG1, COL21A1, IGFALS, MMP7, EDIL3, EMILIN2, PLG, SERPINF1, POSTN, VWA1, IL34, A2M, COL4A1, COL4A2, HAPLN1, SERPINA10, COL1A2, S100A4, TNC, AGT, F12, CXCL12, LTBP2, VTN, NID1, LAMA4, SLPI, COMP, ECM2, MXRA5, CCN1, COL1A1, COL5A2, ACAN, C1QC, CTSF, SERPING1, PLOD1, ITIH3, ADAMTSL4, FN1, COL5A1, TIMP3, PLOD3, MFGE8, SULF1, VWF, C1QB, FRZB, PCOLCE, CCL18, FGA, THBS1, CRLF1, SERPIND1, PRELP, ADAMTSL2, MMRN2
Column: 40364_2025_846_MOESM1_ESM.docx-4-Gene

Genes (33): AGT, PLG, SERPING1, SERPIND1, C1QB, C9, COL5A2, C5, FGB, C8G, KNG1, C8B, C4BPA, A2M, F2, APOA1, C1QC, ECM2, VTN, C1R, ALB, THBS1, SERPINE2, VWF, PROC, C3, FGA, PROS1, ITGB2, KLKB1, APCS, PLAT, F12
Column: 40364_2025_846_MOESM1_ESM.docx-6-Proteins

Genes (32): CFHR2, C6, MFGE8, C7, CTSF, SPP1, CPN1, IGFALS, HTRA1, ITIH1, SERPINF1, ADAMTSL4, ITIH3, CXCL12, SERPINA10, CFHR5, PCOLCE, TIMP3, CFP, MMRN2, CFH, MXRA5, PCOLCE2, PRELP, ITGAM, RPS19, CFHR1, POSTN, CCL18, CLU, LTBP2, ITIH2
Column: 40364_2025_846_MOESM1_ESM.docx-6-Unnamed_1

Paper: PMC12548267
